Source: Rummagene, which extracts columns of genes from supplementary tables. Genes are given as human symbols even where the study used another organism, and not in the table's order.

Genes (6): CCR9, ACKR3, CCL5, CCL25, CCR7, CCR5
Column: 1897-4287-10-16.nxml--Genes
Caption: In an exploratory analysis, we evaluated risk estimates for all 4**3**  Association between chemokine associated SNPs and prostate cancer risk, stratified by racial ethnic groupCCR5CCL5CCL25CCR7CCR9CXCR7

Paper: PMC3527309
